Paper: PMC12229841 (part 1 of 2)
Gene lists read by software from the paper's tables and supplementary files (Rummagene). Names were converted to human gene symbols, whatever the organism studied; row order is not kept.

Column: Table1.xlsx-Sheet1-Supplemental_Table_1
Genes (516): ABCC4, ABCF1, ACO1, ACTB, ADAR, ADIPOR1, AGK, AKR1A1, AKR1C1, ALOX5AP, APOBEC3A, ARHGEF10L, ARPC2, ARPC3, ASAH1, ATF3, ATG12, ATG7, ATOX1, ATP10A, ATP5F1E, ATP5MG, ATP5MJ, ATP5PF, ATP6AP1, ATP6AP2, ATP6V0A1, ATP6V0E1, ATP6V1B2, ATP6V1C1, ATP6V1D, ATP6V1G1, B2M, BATF, BAX, BCL2L11, BID, BMPR2, BRI3, C3AR1, C5AR1, CAMLG, CANX, CAP1, CAPG, CASP1, CASP4, CBX3, CCNI, CCR1, CD14, CD163, CD164, CD274, CD47, CD63, CD68, CD81, CD86, CD93, CDC42SE2, CELF2, CEP170, CFD, CFDP1, CFL1, CHCHD2, CHMP5, CIRSR, CLCN3, CLEC4A, CLTA, CNIH4, CNPPD1, COMMD6, COPE, COX17, COX4I1, COX5B, COX6C, COX7A2, COX7B, COX7C, COX8A, COXFA4, CREG1, CRIP1, CSF2RB, CST3, CSTB, CTNNBL1, CTSA, CTSB, CTSD, CTSH, CTSS, CWC15, CXCR4, CXCR5, CYBA, CYBB, CYP1B1, CYP27A1, CYSTM1, CYTIP, DAZAP2, DBI, DDX18, DDX24, DDX3X, DDX60, DEK, DHRS7, DHX58, DHX9, DMXL2, DNAJC8, DNASE2, DPH2, DPYD, DTX3L, DYNC1I2, DYNC1LI1, DYNLL1, EDF1, EEF1A1, EEF1B2, EEF1D, EFHD2, EGR2, EIF1B, EIF2AK2, EIF2S2, EIF4E2, EIF5B, ELOA, ELOB, EMP3, ENO1, ENY2, EPRS1, EPS15, EPSTI1, ERO1A, FAM111A, FAM32A, FAU, FCN1, FKBP1A, FLNA, FLVCR2, FN1, FPR3, FTH1, FTL, GABARAP, GABARAPL2, GAPDH, GBP3, GCN1, GHITM, GLRX, GLUL, GNB2, GNG10, GNG5, GNS, GPNMB, GPR137B, GPS2, GRB2, GRN, GSAP, GSN, GSTP1, HCK, HERC5, HERC6, HEXA, HEXB, HIF1A, HINT1, HIRA, HMGB1, HNRNPH2, HNRNPK, HSBP1, IDO1, IDS, IFI16, IFI27L2, IFI30, IFI44, IFI44L, IFI6, IFIT1, IFIT2, IFIT3, IFIT5, IGSF6, IK, IRF1, IRF8, ISG15, ISG20, ITM2B, JAK2, JPT1, JTB, KCNH7, KLHL23, KRTCAP2, LACC1, LAMP1, LAMP2, LAP3, LAPTM5, LARP7, LAT2, LDHA, LGALS3, LGMN, LILRB4, LIPA, LITAF, LLPH, LMNA, LRRK2, LSM7, LTA4H, M6PR, MAGOH, MARCHF8, MARCKSL1, MAT2A, MBD3, MED17, MGST3, MLKL, MMP14, MPEG1, MPZL1, MRFAP1, MRPL33, MRPL52, MSC, MTCH2, MTHFD2, MTPN, MX1, MX2, MYL12B, N4BP1, NAA20, NAMPT, NAPA, NARS1, NCBP2, NCF2, NCOA7, NDUFA1, NDUFA2, NDUFB2, NDUFB4, NDUFB9, NDUFS6, NEURL3, NFE2L1, NIBAN1, NINJ1, NIPA2, NME2, NMI, NONO, NOP10, NPL, NPM1, NSA2, NT5C3A, NUCLEOLIN, NUDT3, OAS2, OASL, OAZ1, OSGIN1, OST4, OXR1, PAIP2, PARP14, PATL1, PCBP1, PCNA, PDCD10, PDCD5, PET100, PFDN5, PFN1, PGD, PHF11, PI4K2B, PLD3, PLEKHF2, PLSCR1, PML, PRDM1, PRDX1, PRDX5, PRKAR1A, PRP4K, PRPF31, PRR13, PSAP, PSMA2, PSMA3, PSMA4, PSMA7, PSMB1, PSMB4, PSMB6, PSMB8, PSME1, PSME2, PTP4A2, PTPRC, PTPRE, PXK, RAB14, RAB8A, RAD23A, RAMAC, RBBP4, RBM8A, RBPJ, RBX1, RDH5, RDX, RFX3, RGL1, RHOG, RICTOR, RIGI, RNASE6, RNF103, RNF115, RNF13, RNF130, RNF181, RNF213, RO60, ROMO1, RPL10, RPL10A, RPL12, RPL15, RPL18, RPL19, RPL22, RPL23, RPL24, RPL27, RPL28, RPL3, RPL30, RPL32, RPL34, RPL35, RPL35A, RPL36, RPL36AL, RPL37A, RPL38, RPL39, RPL5, RPL6, RPL7, RPL7A, RPL8, RPL9, RPLP2, RPS11, RPS12, RPS13, RPS14, RPS15, RPS16, RPS19BP1, RPS20, RPS21, RPS23, RPS24, RPS26, RPS27, RPS27L, RPS28, RPS29, RPS3A, RPS4X, RPS4Y1, RPS5, RPS7, RPS9, RRAGC, RTF1, RUNX3, S100A4, S100A6, SAMHD1, SAMTOR, SARS1, SAT1, SCAMP2, SCARB2, SCIMP, SDCBP, SEC62, SELENOS, SEM1, SEMA4A, SEPTIN2, SETDB2, SF3B6, SGPL1, SH3BGRL, SH3GLB1, SLC23A2, SLC3A2, SLC49A4, SLC8B1, SLIRP, SMARCA5, SMCHD1, SMDT1, SNX2, SNX6, SOD2, SP100, SPART, SPCS2, SPCS3, SPG21, SPMIP1, SQOR, SQSTM1, SRGAP2, SRP14, SRRM1, SSR1, SSR3, STAT1, STAT2, STK4, STXBP2, STXBP3, SUB1, SUMO1, SWAP70, SYN2, TALDO1, TAPBP, TARS1, TBC1D24, TCIRG1, TDG, TDRD7, TEC, TFEC, TGOLN2, THBS1, TINF2, TKT, TLR4, TM9SF2, TMA7, TMBIM4, TMEM123, TMEM50A, TMEM59, TMSB4X, TMX4, TNFAIP2, TNFRSF14, TNFSF13B, TOMM7, TPM3, TPP1, TRAFD1, TRAM1, TREM1, TRIM22, TRIM5, TRIR, TSPAN14, TSPO, TUBA1A, TXN, TXNIP, TYROBP, UBA52, UBL5, UBXN1, UQCC2, UQCRC1, VAT1, VCAN, VDAC1, VDAC3, WDR83OS, WIPF1, XRN1, YWHAB, ZC3H10, ZC3H15, ZCCHC10, ZFYVE26, ZNF706, ZYX

Column: Table1.xlsx-Sheet1-Unnamed_2
Genes (271): ABCA1, ABHD17B, ACOD1, AGK, AHI1, AIM2, ALOX5AP, ANXA6, APLP2, APOBEC3A, ARF1, ARF4, ARG2, ATF7IP, ATP1A1, ATP2B1, B2M, B3GNT5, B4GALT1, BATF, BCL2A1, BCL6, BIRC2, BIRC3, BLVRB, BTG1, BTG3, BZW2, C3AR1, CASP4, CCL18, CCL2, CCL20, CCL3, CCL4L1, CCSER2, CD14, CD200, CD44, CD48, CD81, CEP70, CFLAR, CHMP5, CKAP4, CKS2, CLIC1, CLIP1, COX17, COXFA4L3, CPD, CREM, CSF2RB, CSGALNACT1, CSRNP1, CSTA, CTSC, CTSL, CXCL3, CXCL8, CYCS, DDX3Y, DDX60, DDX60L, DENND5A, DHRS7, DHX58, DIRAS2, DMXL2, DNAJB1, DUSP16, EAF1, EAF2, ECE1, EHD1, ELOC, EREG, ERG, ERN1, ETS2, ETV3, EXTL3, F3, FAR1, FARS2, FBXO30, FCGR2B, FLOT1, FNDC3B, FOSB, G0S2, GADD45B, GBP3, GCNT2, GEM, GK, GNG2, GOLGA1, GPR141, GSDME, HIVEP2, HMGB2, HMOX2, HSD17B4, HSPA5, HSPH1, HUWE1, ICAM1, ID2, IDO1, IDO2, IER3, IFNAR2, IL10, IL10RA, IL15RA, IL1A, IL1B, IL1RAP, IL6ST, IL7R, INHBA, INPP4B, IRAK2, ISG20, ITGAV, ITGB8, KDM6B, KLF6, LAMTOR3, LAT2, LCN2, LIMK2, LRRC40, LYN, MANBA, MAP1LC3A, MAP2K3, MAP3K13, MAP4K4, METTL6, MFHAS1, MID1IP1, MMP1, MMP10, MRPL39, MRPS6, MT2A, MTHFD2L, MXD1, NANS, NBN, NEDD4L, NEURL3, NFKB1, NFKB2, NFKBIA, NHSL1, NR3C1, NRIP1, NXPE3, OGFRL1, PDE4B, PELI1, PFKFB3, PICALM, PIK3AP1, PIM3, PLAUR, PLEK, PLGRKT, PLIN2, PLSCR1, PM20D2, PMAIP1, PNP, PNRC2, POLD4, PPP1R15A, PRDX6, PROZ, PTGS2, PTPN1, PTPN2, PTX3, RABGEF1, RBM17, RESF1, RHBDF2, RHOU, RIN2, RIPK2, RIPOR2, RNF175, RNF19B, RPS20, RPS27A, RUFY3, RUNX1, S100A8, S100A9, SAMSN1, SAV1, SEC61B, SELENOK, SEMA4D, SERPINA1, SERPINB1, SERPINB10, SERPINB2, SERPINB9, SFR1, SIPA1L1, SLC15A3, SLC16A10, SLC1A5, SLC25A37, SLC2A3, SLC2A6, SLC30A4, SLC39A10, SLC39A8, SLC43A3, SMS, SOCS3, SOD2, SPECC1L, SRGN, SRI, ST3GAL6, STAMBPL1, STX11, SYK, TAB2, TBC1D9, TCF7L2, TEX2, TFRC, THBS1, TIMP1, TLNRD1, TLR2, TMEM140, TNF, TNFAIP3, TNFAIP6, TNFRSF10B, TNFRSF1B, TNIP1, TNIP3, TP53BP2, TPT1, TRAF1, TRAF3IP2, TREM1, TRIB1, TRIM24, TRPM2, TSC22D1, TXN, UAP1, UBB, UPP1, URGCP, WTAP, ZC3H12A, ZFP36, ZHX2, ZNF267, ZNRF1, ZNRF2

Column: Table1.xlsx-Sheet1-Unnamed_4
Genes (191): ACTB, ACTG1, ANTXR2, ANXA1, ARRDC3, ASAH1, ATF4, ATP5F1E, ATP5MG, BHLHE40, BRD2, BTF3, BZW1, CCNL1, CD52, CD74, CDKN1A, CFL1, CHKA, CHORDC1, CKS2, CLK1, CNBP, CPEB1, CRIP1, CST3, CTSS, DDIT3, DNAJA1, DNAJB1, DNAJB6, DYNLL1, EEF1A1, EEF1B2, EFHD2, EIF4A1, EIF4A2, EIF4G2, EIF5, ELOA, EMP3, ETF1, FAU, GADD45B, GAPDH, GCN1, GNAL, GPCPD1, GPR183, HBP1, HEXIM1, HMGA1, HMGB1, HMOX1, HNRNPA2B1, HNRNPH1, HNRNPH2, HSP90AA1, HSP90AB1, HSPA8, HSPH1, IFI30, IL6R, ITGA5, KLF10, LAPTM5, LRRFIP1, LYZ, MAML2, MAP1LC3B, MAP2K3, MORF4L1, MTO1, NCOA4, NME2, NSA2, NUDT3, OAZ1, OPTN, PAIP2, PFN1, PLIN2, PM20D2, POLG2, PPP1R10, PPP1R15A, PRDX5, PSMA7, RACK1, RBM39, RNGTT, RPL10, RPL10A, RPL12, RPL13, RPL13A, RPL15, RPL18, RPL19, RPL22, RPL23, RPL23A, RPL24, RPL26, RPL27, RPL27A, RPL28, RPL3, RPL30, RPL32, RPL34, RPL35, RPL35A, RPL36, RPL37A, RPL38, RPL39, RPL5, RPL6, RPL7, RPL7A, RPL8, RPL9, RPLP1, RPLP2, RPS11, RPS12, RPS13, RPS14, RPS15, RPS16, RPS21, RPS23, RPS24, RPS26, RPS27, RPS28, RPS29, RPS3, RPS3A, RPS4X, RPS5, RPS7, RPS9, RPSA, RSRC2, RSRP1, S100A10, S100A4, S100A6, S100A9, SARAF, SERPINB10, SERTAD1, SFPQ, SGK1, SH3BGRL, SHE, SKIL, SLC2A3, SRP14, SRSF2, SYF2, TBC1D24, TGFB1, THBD, TIMM23, TIPARP, TMSB10, TMSB4X, TNFRSF10A, TNFSF14, TPT1, TRIM72, TSPO, TUBB2B, TYROBP, UBA52, UBB, UBE2D3, VCL, VEGFA, VPS37B, WBP2, WTAP, YEATS2, YWHAG, YWHAZ, ZBTB1, ZC3H10, ZFP36L1

Column: Table1.xlsx-Sheet1-Unnamed_6
Genes (639): AAK1, ABCC1, ABCC4, ABCE1, ABL2, ABR, ABTB3, ACAP2, ACSL4, ACTN4, ACTR3, ACVR2A, ADAM10, ADK, AEBP2, AFF1, AFF4, AFTPH, AGO2, AGO3, AHI1, AKAP13, AKR1B1, AKT3, ALCAM, ANKRD11, ANKRD12, ANKRD17, ANO6, ANTXR2, ANXA4, AP1G1, AP3B1, AP3S1, APP, APPBP2, ARFGAP3, ARFGEF1, ARHGAP10, ARHGAP17, ARHGAP24, ARHGAP26, ARHGAP31, ARID1B, ARID2, ARID4B, ARIH1, ARIH2, ARRDC3, ASAP1, ASCC3, ASH1L, ASPH, ASXL1, ASXL2, ATAD2B, ATF2, ATF6, ATG5, ATG7, ATP2A2, ATP6V0A1, ATP6V0D2, ATP6V1H, ATP8B4, ATP9B, ATXN1, ATXN2, BAALC, BAIAP2, BAZ2B, BCAR3, BDP1, BIRC6, BLTP3B, BMPR2, BPTF, BRAF, BTBD7, BTBD9, CAB39, CAMLG, CAMTA1, CAPN2, CCDC88A, CCNY, CD109, CD200R1, CDC42SE2, CDC73, CDK13, CDK14, CDK19, CDYL, CELF1, CEP170, CEP350, CEP85L, CERK, CERT1, CHD2, CHD4, CHD9, CHIC2, CHKA, CHST11, CLASP2, CLINT1, CLTC, CNOT1, CNOT2, CNOT4, CNST, COP1, CPEB2, CPEB4, CPM, CPQ, CREBBP, CRTC3, CSGALNACT2, CSNK1G1, CSTB, CTBP2, CTNNA1, CTNNBL1, CUL1, CUL3, CUL4A, CUL5, CUX1, CYP1B1, CYP27A1, CYRIB, CYTH1, CYTIP, DAAM1, DAPK1, DARS1, DCP1A, DDX6, DENND1B, DHX36, DHX9, DIAPH1, DIAPH2, DIP2B, DLG1, DOCK10, DOCK2, DOCK5, DOCK7, DYM, DYNC1H1, DYRK1A, E2F3, ECPAS, EDEM1, EEA1, EFR3A, EGR2, EIF3A, EIF3H, EIF4EBP3, EIF4G3, EIF5B, ELMO1, ELOVL5, EML4, EP300, EPB41, EPC2, EPRS1, EPS15, EPS8, ERBIN, ERC1, ERP44, EXOC6B, FAM193A, FBXL20, FBXO11, FBXO34, FBXW11, FBXW7, FCAR, FLCN, FMC1-LUC7L2, FN1, FNDC3A, FOXJ3, FOXN3, FOXO3, FPR3, FRS2, FUBP1, G3BP1, GAB2, GAS7, GATAD2A, GATAD2B, GBE1, GBF1, GCLC, GDI2, GIGYF2, GLIS3, GNA13, GNAQ, GNB1, GNPTAB, GOLGA4, GOLM2, GPAT3, GPATCH2L, GPATCH8, GPBP1L1, GPNMB, GRAMD4, GRK3, GSK3B, GSN, GSR, HDLBP, HELZ, HERC2, HERC4, HIPK2, HIPK3, HMOX1, HP1BP3, HPS3, HS2ST1, IDE, IGF2BP2, IGF2R, ILF3, ILRUN, IMMP2L, INO80, IP6K1, IPO7, ITCH, ITGAL, ITGAX, ITPR2, ITSN2, JARID2, JMJD1C, JUND, KANSL1, KAT6A, KATNBL1, KCMF1, KCNQ5, KDM2A, KDM4C, KDM6A, KIAA0232, KIF13B, KIF1B, KLHL6, KMT2C, KMT2E, KPNA1, LAMP1, LARGE1, LARP4, LARP4B, LCOR, LCORL, LGMN, LHFPL2, LIMK1, LIPA, LMNA, LMO2, LRPPRC, LRRC8D, LRRFIP2, LSM14A, LUC7L3, LYST, MACF1, MACROH2A1, MAML2, MAML3, MAN1A1, MAP2K1, MAP3K2, MAP4, MAP4K3, MAPK1, MAPK8, MAPKAP1, MARCHF6, MARCHF7, MARCHF8, MARK3, MAST2, MBNL1, MBP, MCU, MDFIC, MDM2, MECP2, MED13, MED13L, MEF2A, MEMO1, METAP2, MICU1, MKLN1, MLLT10, MMP19, MRI1, MROH1, MRTFA, MSI2, MT-ATP6, MT-CO1, MT-CO2, MT-CO3, MT-ND2, MT-ND3, MT-ND4, MT-ND4L, MTCH2, MTDH, MTMR3, MTREX, MTSS1, MYCBP2, MYO10, MYO1E, MYO5A, N4BP2L2, NCK2, NCOA1, NCOA3, NCOR1, NEDD9, NF1, NOTCH2, NPEPPS, NPLOC4, NRF1, NRP2, NSD1, NSF, NSMCE2, NT5C2, NUMB, NUP153, NUP98, OGA, OGDH, OLA1, OPA1, OSBPL1A, OSBPL8, OSBPL9, PAFAH1B1, PAK2, PAN3, PARD3, PARVB, PBRM1, PBX3, PCYT1A, PDS5A, PFKP, PHIP, PHLDB1, PHTF1, PIAS1, PID1, PIK3R5, PIP4K2A, PISD, PITPNB, PITPNC1, PITRM1, PLCB1, PLEKHM2, PLEKHM3, PLEKHO2, PNISR, POR, PPARG, PPHLN1, PPIG, PPP1R12A, PPP2R5C, PPP3CA, PPP4R3A, PPP6R3, PRDX1, PREX1, PRKCA, PRKX, PRP4K, PRPF40A, PRR14L, PRRC2B, PRSS55, PSMD1, PSMD11, PSMD12, PSMD14, PSME4, PSPC1, PTBP2, PTPN12, PTPN9, PTPRE, PTPRJ, PUM1, PUM2, QRICH1, RAB2A, RAB3GAP1, RAB7A, RABEP1, RABGAP1, RABGAP1L, RAD23B, RAF1, RANBP2, RAP1A, RAPGEF1, RAPGEF2, RASAL2, RASGEF1B, RBM14, RBM25, RBM27, RBM33, RBM47, RBPJ, RC3H1, RCOR1, REEP3, REL, RELB, RHEB, RICTOR, RLF, RNF115, RNF130, RNF216, RNMT, ROCK1, RPS6KA3, RPS6KC1, RRP1, RSF1, RSRC1, RTN4, RUNX2, RUNX3, RUSC2, SBF2, SBNO1, SCAF11, SCAF8, SCARB2, SDC2, SEC24B, SEC31A, SEL1L, SENP5, SENP6, SERINC5, SERTAD2, SETD2, SETD5, SGMS1, SH3KBP1, SIK3, SIPA1L2, SLC12A6, SLC16A3, SLC23A2, SLC24A3, SLC25A13, SLC43A2, SLC49A4, SLC6A6, SLC7A1, SLC7A11, SLCO3A1, SLMAP, SLTM, SMARCC1, SMG1, SMG6, SMURF1, SND1, SNX13, SNX14, SNX4, SNX8, SNX9, SOAT1, SOS1, SPAG9, SPEN, SPIDR, SPIRE1, SPPL3, SREBF2, SREK1, SRGAP1, SRSF4, SS18L1, SSBP2, STAG1, STAU1, STAU2, STK17A, STK3, STK4, STRN3, STX3, STXBP3, STXBP5, SVIL, SYNCRIP, TAF15, TAOK1, TAOK3, TBC1D2, TBC1D23, TBC1D5, TBC1D8, TBXAS1, TCF12, TCIRG1, TEC, TENT2, TET2, TET3, TFPI, TGFB1, TGFBR1, THADA, THRAP3, TIAM1, TLE4, TLK1, TLK2, TMCC1, TMEM117, TMEM131, TMEM87A, TNKS, TNS3, TPST1, TRAF3, TRIO, TRIP12, TRPC4AP, TRPS1, TTC19, TULP4, TUT7, TXNRD1, U2SURP, UBAP2, UBASH3B, UBE2E1, UBE2E2, UBE2G1, UBE2H, UBE2K, UBE2R2, UBE2W, UBE3A, UBE3C, UBR2, UBR3, UBR5, UBXN7, UGCG, UHRF2, UPF2, USP10, USP14, USP25, USP34, USP36, USP47, USP8, USP9X, UTRN, UVRAG, VAV3, VKORC1L1, VMP1, VPS13B, VTI1A, WAPL, WASF2, WDFY1, WDFY4, WDR37, WDR70, WFS1, WIPF2, WWC2, WWP2, XPR1, XRCC5, XRN2, XYLT1, YARS1, ZBED1, ZBTB1, ZCCHC14, ZCCHC2, ZCCHC7, ZDHHC20, ZEB2, ZFAND3, ZFR, ZFYVE16, ZFYVE26, ZMIZ1, ZMYM2, ZMYM4, ZNF148, ZNF277, ZNF407, ZNF609, ZNF638, ZNF644, ZSCAN5A, ZSWIM6

Column: Table1.xlsx-Sheet1-Unnamed_8
Genes (219): AARS1, ABCC4, ACTR3B, ADARB2, ADGRB3, ADGRL3, ADK, AFF3, AGAP1, ANKRD44, ANKS1B, ARB2A, ARHGAP15, ARHGAP35, ARHGEF2, ARID1B, ASTN2, ATP5PO, ATP6V0D1, AUTS2, BABAM2, BAZ2B, BCAS3, BEND5, BMPR2, BNC2, BTBD9, CACNA1A, CACNA2D3, CACNB2, CADM2, CALN1, CAMK1D, CAMTA1, CCSER1, CDH13, CDK14, CDKAL1, CLIP2, CNTNAP2, CNTNAP5, CSMD1, CSMD3, CSNK1G1, CTNNA2, CTNNA3, CUL5, CUX1, CYB5R3, DCC, DEAF1, DENND1A, DLG2, DLGAP1, DMD, DNAH9, DPP10, DPP6, DSCAM, DTNB, EIF4G3, EPHA6, ERBB4, ERC1, ERC2, EXOC4, EXOC6B, EYS, FAF1, FBXL20, FCHSD2, FHIT, FMNL2, FOXN3, FRMD4A, GALNT17, GALNTL6, GOLM2, GPAT3, GPC5, GPC6, GPHN, GRID2, GRK3, GTF2IRD1, HECTD4, HERC2, HIP1, HPSE2, IL1RAPL1, IMMP2L, INSR, KANSL1, KCNIP4, KCNMA1, KCNQ5, KDELR2, KDM2A, KDM2B, KDM4C, KIAA1217, KIF1B, KIF26B, KIRREL3, LARGE1, LPP, LRBA, LRMDA, LRP1B, MACF1, MACROD2, MAGI1, MAGI2, MAP4, MAST2, MCM10, MDGA2, MICU1, MKLN1, MLLT10, MRTFA, MSI2, MT-ATP6, MT-CO2, MT-CO3, MT-ND2, MT-ND3, MT-ND4, MT-ND4L, MYO1D, MYO1E, NAALADL2, NADSYN1, NBEAL1, NEGR1, NKAIN2, NPAS3, NRG1, NRG3, NRXN1, NRXN3, NSD1, NUP214, PALLD, PARD3, PARD3B, PATJ, PBRM1, PCCA, PCDH15, PCDH9, PDE4D, PDZD2, PHACTR4, PHF20, PITPNC1, PLCB1, PRKCA, PRKG1, PRKN, PRR14L, PRRG1, PTPN9, PTPRG, PTPRT, QRICH1, R3HDM2, RABGAP1L, RAP1GAP2, RASSF3, RBFOX1, RBMS3, RERE, RIPOR2, ROBO1, ROBO2, RYR2, SBF2, SCHIP1, SDK1, SERINC5, SGCZ, SIPA1L3, SMARCC1, SMG6, SMYD3, SNX29, SORCS1, SOS1, SPAG16, SPIDR, SRRM2, SSH2, STAU2, STX8, SUGCT, TANGO6, TBC1D5, TBC1D8, TENM3, THADA, TIAM1, TMCC1, TMEM117, TMEM131L, TNRC18, TNRC6A, TNRC6B, TTC28, USH2A, UTRN, VKORC1L1, VPS13B, WDR70, WWOX, YWHAH, ZBED1, ZBTB20, ZNF609

Column: Table1.xlsx-Sheet1-Unnamed_10
Genes (931): ABCA1, ABCC1, ABHD17B, ABHD5, ABI1, ABL2, ABTB2, ABTB3, ACBD3, ACO2, ACOD1, ACSL3, ACSL4, ACSL5, ACTN1, ACVR2A, ADAM10, ADAM17, ADAM9, ADARB1, ADCY7, ADD1, ADIPOR2, ADK, ADNP, ADORA2B, AEBP2, AFF1, AFF4, AFTPH, AGO2, AGO3, AHCTF1, AHI1, AKAP13, AKR1B1, AKT3, ALCAM, AMBRA1, AMPD3, ANKRD10, ANKRD11, ANKRD12, ANKRD17, ANKRD44, ANO6, ANTXR2, AP1G1, AP2B1, AP3B1, APLP2, APP, APPBP2, AQR, ARFGEF1, ARFGEF2, ARHGAP10, ARHGAP15, ARHGAP17, ARHGAP21, ARHGAP24, ARHGAP26, ARHGAP31, ARHGEF7, ARID1B, ARID2, ARID4B, ARID5B, ARIH1, ARIH2, ASAP1, ASCC3, ASH1L, ASPH, ASXL1, ASXL2, ATAD2B, ATF2, ATF6, ATF7IP, ATP10A, ATP11B, ATP13A3, ATP2A2, ATP2B1, ATP2C1, ATP6V0D2, ATP6V1A, ATP6V1H, ATP8B4, ATP9B, ATXN1, ATXN2, ATXN7, B3GNT5, B4GALT1, B4GALT5, BAALC, BABAM2, BAZ1A, BCAR3, BCL2L1, BCL2L13, BDP1, BIRC6, BLM, BLTP3B, BPTF, BRAF, BRD10, BTBD10, BTBD7, BTBD9, BZW2, CAB39, CALU, CAMTA1, CAST, CCDC12, CCM2, CCNL1, CCNT2, CCNY, CCSER2, CD109, CD200, CD200R1, CD44, CD72, CDC73, CDK12, CDK13, CDK14, CDK17, CDYL, CDYL2, CELF1, CEMIP2, CEP350, CEP68, CEP70, CEP85L, CERT1, CGAS, CHD1, CHD2, CHIC2, CHM, CHST15, CLASP2, CLIP1, CMIP, CNOT1, CNOT2, CNOT4, CNOT6, CNST, COP1, COPA, CORO1C, CPD, CPEB2, CPM, CPQ, CPSF7, CREBBP, CREM, CRTC3, CSGALNACT1, CSGALNACT2, CSNK1A1, CSNK2A1, CTBP2, CTNNA1, CTNNBL1, CUL1, CUL3, CUL4A, CUX1, CYFIP1, CYLD, CYRIA, CYTH1, DAAM1, DAPK1, DCAF1, DCAF10, DCBLD2, DCP1A, DDB1, DDX60, DDX60L, DENND1B, DENND3, DENND4A, DENND5A, DESI2, DHX15, DIAPH2, DIP2B, DIPK1A, DIRAS2, DLG1, DNAJC1, DNAJC2, DNAJC3, DNM2, DOCK10, DOCK2, DOCK4, DOCK5, DOCK7, DOT1L, DRAM1, DUSP16, DYM, DYNC1H1, DYRK1A, E2F3, EAF1, EAF2, ECE1, ECPAS, EDEM1, EEA1, EFL1, EFR3A, EHD1, EHD4, EIF3A, EIF3H, EIF4E, EIF4EBP3, EIF4G3, ELF1, ELL2, EP400, EPB41, EPC1, EPC2, EPS8, ERBIN, ERC1, ERCC6, EREG, ERG, ERN1, ESCO1, ESYT2, ETF1, ETNK1, ETS2, EWSR1, EXOC2, EXOC4, EXOC6B, EXT1, EXTL3, F3, FAM107B, FAM13B, FAM193A, FAR1, FBXL5, FBXO11, FBXO30, FBXO34, FBXW11, FBXW7, FCHSD2, FLOT1, FMN1, FNBP1, FNDC3A, FNDC3B, FNIP2, FOSL1, FOXJ3, FOXO3, FRS2, FYN, GAB2, GABPB1, GALNT2, GAS7, GATAD2A, GBE1, GBF1, GCNT2, GEM, GGNBP2, GIGYF2, GK, GLIS3, GLRX3, GLS, GNAI3, GNAQ, GNB1, GNG2, GNPTAB, GOLGA4, GOLPH3, GOSR1, GPATCH2L, GPATCH8, GPBP1, GPR39, GRAMD2B, GSAP, GSDME, GSK3B, GTF2A1, GTF2IRD1, GTPBP4, HACD2, HBS1L, HECW2, HELZ, HERC2, HERC4, HERC6, HIPK2, HIPK3, HIVEP1, HIVEP2, HM13, HMBOX1, HMOX2, HNRNPC, HOOK3, HSD17B4, HUWE1, IDE, IDO2, IFNAR2, IFNGR2, IFRD1, IGF2BP2, IGF2R, IL15RA, IL1A, IL6ST, ILKAP, ILRUN, INHBA, INO80, INO80D, INPP4B, INTS6, IP6K1, IPO5, IPO7, IQGAP1, IRAK2, IRS2, ITCH, ITGA5, ITGAV, ITGAX, ITGB8, ITPR2, ITSN2, JAK2, JARID2, JMJD1C, KANSL1, KANSL1L, KANSL3, KAT6A, KATNBL1, KCMF1, KCNMA1, KCNQ1, KDM4C, KDM6A, KIAA0232, KIDINS220, KIF13B, KIF1B, KLHL6, KMO, KMT2C, KMT2E, KMT5B, KPNA1, KPNA4, KRCC1, KTN1, KYNU, LARGE1, LARP1, LARP4, LARP4B, LCORL, LHFPL2, LIMK1, LIMS1, LPP, LRCH3, LRMDA, LRPPRC, LRRC40, LRRC8D, LRRFIP1, LRRFIP2, LSM14A, LUC7L, LUC7L3, LYN, MALT1, MAML2, MAML3, MAN1A1, MAN2A1, MANBA, MAP2K1, MAP2K3, MAP3K20, MAP3K8, MAP4, MAP4K3, MAP4K4, MAP4K5, MAPK1, MAPK8, MAPKAP1, MAPKAPK2, MARCHF6, MARCHF7, MARK3, MAST4, MBD2, MBP, MCTP1, MDFIC, MDM2, MDM4, MECP2, MED13, MED13L, MED15, MED27, MEMO1, MFHAS1, MGAT5, MIB1, MICAL2, MID2, MLLT10, MMP10, MMP19, MORC3, MPZL1, MROH1, MRPL39, MRPS6, MRTFA, MSI2, MSR1, MT-ATP6, MT-ATP8, MT-CO1, MT-CO2, MT-CO3, MT-CYB, MT-ND2, MT-ND3, MT-ND4, MT-ND4L, MTDH, MTHFD2L, MTMR3, MTO1, MTSS1, MYCBP2, MYO10, MYO1E, MYO5A, N4BP1, NAA15, NAA50, NCK2, NCOA3, NCOR1, NCOR2, NDRG1, NEDD4L, NEK6, NF1, NFAT5, NFKB1, NFX1, NHSL1, NIPBL, NOP58, NOTCH2, NPC1, NPEPPS, NPLOC4, NR2C2, NR3C1, NRF1, NRIP1, NRP2, NSD1, NSF, NSMCE2, NT5C2, NUFIP2, NUMA1, NUMB, NUP153, NUP98, NXPE3, OGDH, OGFRL1, OLA1, OPA1, OPTN, OSBPL8, OSGIN2, OTUD4, OXSR1, P2RX4, PAFAH1B1, PAN3, PANK2, PANX1, PARD3, PARVB, PBX3, PCNX1, PDCD6IP, PDE4B, PDE6D, PDE8A, PDLIM5, PDS5A, PEAK1, PELI1, PFKFB3, PFKP, PHF20, PHTF1, PICALM, PID1, PIK3AP1, PIK3CB, PIK3R5, PIP4K2A, PISD, PITPNB, PITPNC1, PITRM1, PJA2, PKN2, PKNOX1, PLAA, PLAUR, PLCB1, PLD1, PLEKHM2, PLEKHM3, PLIN2, PML, PNPLA8, POC1B, POLG2, PPFIBP1, PPP1R12A, PPP1R14C, PPP2R2A, PPP2R2D, PPP4R3A, PPP6R3, PRDM2, PREX1, PRKCA, PRKCE, PRKX, PRMT3, PRR14L, PRRC2B, PRSS55, PSEN1, PSMD1, PSMD12, PSMD14, PSME4, PSPC1, PTBP2, PTBP3, PTEN, PTPN1, PTPN12, PTPN2, PTPRJ, PUM1, PUM2, PXN, QKI, QRICH1, R3HDM2, RAB10, RAB18, RAB1A, RAB22A, RAB2A, RAB31, RAB7A, RABEP1, RABGAP1, RABGEF1, RAD51B, RAF1, RALA, RALGAPA2, RALGAPB, RALY, RANBP2, RANBP9, RAP1B, RAPGEF1, RAPGEF2, RAPH1, RASA2, RASAL2, RB1CC1, RBBP6, RBM17, RBM19, RBM25, RBM33, RBM47, RBM5, RCOR1, REL, REV3L, RFFL, RHOQ, RHOU, RICTOR, RIGI, RIPK2, RIPOR2, RLF, RNF19A, RNF19B, RNF213, RNF216, RNF38, RNGTT, ROCK1, RPS6KA3, RPS6KB1, RPS6KC1, RPTOR, RSF1, RTN4, RUBCN, RUFY3, RUNX1, RUNX2, RUSC2, RYBP, SAFB2, SAMD4B, SAMD8, SAMSN1, SAP30BP, SAV1, SCAF4, SCAF8, SCYL2, SDC2, SEC24A, SEC24B, SEC24D, SEC31A, SEMA4D, SENP5, SENP6, SERPINB2, SERTAD2, SESTD1, SETD2, SETD5, SFSWAP, SGMS1, SGMS2, SH3KBP1, SHOC2, SIK3, SIPA1L1, SIPA1L2, SIRT1, SLC11A2, SLC12A6, SLC15A2, SLC16A10, SLC20A2, SLC24A3, SLC25A13, SLC30A5, SLC30A7, SLC35A3, SLC35F5, SLC38A1, SLC38A6, SLC39A10, SLC41A2, SLC4A7, SLC7A1, SLC7A11, SLC7A5, SLC8A1, SLC9A7, SLC9A8, SLCO3A1, SLK, SLMAP, SMAD2, SMAD4, SMG1, SMS, SMURF1, SMURF2, SND1, SNX14, SNX4, SNX8, SNX9, SOS1, SPAG9, SPEN, SPIRE1, SPPL3, SPSB1, SRC, SREBF2, SREK1, SRGAP1, SRSF4, SS18, SS18L1, SSBP2, ST3GAL1, ST3GAL6, ST6GAL1, STAG1, STARD3, STAU1, STK10, STK17A, STK24, STK3, STK40, STRN3, STT3B, STXBP5, SUCO, SUSD1, SUSD6, SVIL, SWT1, SYK, TAB2, TACC1, TAF4B, TAOK1, TASOR2, TBC1D1, TBC1D15, TBC1D22A, TBC1D23, TBC1D8, TBC1D9, TBK1, TBL1XR1, TBXAS1, TCERG1, TCF12, TCF7L2, TECPR2, TENT2, TET2, TET3, TEX2, TFPI, THADA, TIAM1, TIPARP, TLE4, TLK1, TLK2, TM9SF3, TMEM131, TMEM165, TMEM65, TMEM87A, TMOD3, TNFRSF10B, TNFRSF1B, TNIP1, TNKS, TNPO3, TNS1, TNS3, TP53BP2, TRAF1, TRAF3, TRAF3IP2, TRAK1, TRAPPC8, TRIM24, TRIO, TRIP12, TRPC4AP, TRPM2, TRPS1, TSC22D2, TTC19, TULP4, TUT4, TXNRD1, UAP1, UBAP1, UBAP2, UBASH3B, UBE2D1, UBE2E1, UBE2E2, UBE2G1, UBE2H, UBE2K, UBE2R2, UBE2W, UBE3A, UBE3C, UBL3, UBR2, UBR3, UBR4, UBR5, UBTD2, UBXN2A, UGCG, UHRF2, USP10, USP15, USP25, USP3, USP34, USP38, USP47, USP7, USP8, USP9X, UTRN, UVRAG, VAPA, VAV3, VCL, VMP1, VPS13B, VPS13C, VPS26A, VPS35L, VPS37B, VPS53, VPS54, VTI1A, WAC, WAPL, WASF2, WASHC4, WASL, WDFY1, WDFY3, WDFY4, WDR26, WDR33, WDR37, WDR43, WIPF2, WNK1, WTAP, WWC2, WWP1, WWP2, XIAP, XPO6, XPR1, XYLT1, YTHDC1, YTHDF3, ZBTB43, ZC3H12C, ZC3HAV1, ZCCHC14, ZCCHC2, ZCCHC7, ZDHHC14, ZDHHC20, ZDHHC6, ZEB1, ZFAND3, ZFC3H1, ZFR, ZHX2, ZMIZ1, ZMYM4, ZMYND11, ZNF148, ZNF267, ZNF277, ZNF385A, ZNF407, ZNF609, ZNF638, ZNF644, ZNF654, ZNF800, ZNFX1, ZNRF1, ZRANB1, ZSCAN5A, ZSWIM4, ZSWIM6, ZSWIM7
